Paper: PMC11773908
Source: Rummagene, which extracts columns of genes from supplementary tables. Genes are given as human symbols even where the study used another organism, and not in the table's order.

Column: 12974_2025_3343_MOESM1_ESM.docx-2-Target
Genes (5): CNP, GFAP, MBP, NEFH, PCNA
